Paper: PMC8339600
Gene lists read by software from the paper's tables and supplementary files (Rummagene). Names were converted to human gene symbols, whatever the organism studied; row order is not kept.

Column: mmc4.xlsx-decreased_genes_matched_samples-Unnamed_0
Caption: Supplemental Table 3Differential gene expression and pathway analysis
Genes (57): AIF1, APOC1, C1QA, C1QB, CCL2, CCR1, CD53, CD86, CSF3R, CXCL2, CXCL8, CXCR4, FCER1G, FGR, HCK, HLA-DQA1, HLA-DRA, HMOX1, IFI44, IFI44L, IGSF6, IL1B, ITGAX, LAPTM5, LRRC25, LYZ, MNDA, MPEG1, MT-ATP6, MT-ATP8, MT-CO1, MT-CO2, MT-CO3, MT-CYB, MT-ND1, MT-ND2, MT-ND3, MT-ND4, MT-ND4L, MT-ND5, MT-ND6, MT1A, NDUFB8, PI3, POLR2K, RGS1, RPL39, S100A8, S100A9, SAMSN1, SDS, SOCS3, SPN, SRGN, TGFBI, TNFRSF1B, TYROBP
